Paper: PMC11494123
Source: Rummagene, which extracts columns of genes from supplementary tables. Genes are given as human symbols even where the study used another organism, and not in the table's order.

Column: 41598_2024_Article_76095.nxml-Table_1-Gene
Genes (6): CNOT6L, EHMT2, H2BC17, H4C14, H4C2, H4C6
